Paper: PMC12374692
Source: Rummagene, which extracts columns of genes from supplementary tables. Genes are given as human symbols even where the study used another organism, and not in the table's order.

Column: peerj-13-19888-s001.docx-3-Unnamed_1; peerj-13-19888-s001.docx-4-Gene
Genes (5): GRK7 GORASP2 DISP1 SASH1 ZBTB7B
